Paper: PMC8059806 (part 41 of 52)
Gene lists read by software from the paper's tables and supplementary files (Rummagene). Names were converted to human gene symbols, whatever the organism studied; row order is not kept.

Column: pone.0249406.s001.xlsx-2450c-Unnamed_1
Genes (476): ABT1, ACOT11, ADAM23, ADAT1, ADCY2, ADRM1, AGO2, AK5, ALDH7A1, ANGPTL7, ANKFY1, ANKH, ANKIB1, ANKRD1, ANKRD40, ANKRD49, ANKRD65, ANLN, ANXA8, APBB1IP, AQP4, ARFGEF1, ARHGAP12, ARHGAP18, ASAH1, ATF3, ATG14, ATP6V0A2, ATP6V0D1, ATP6V0E1, ATP6V1A, ATP6V1B2, ATXN7L3B, B2M, B4GALT1, BARD1, BCAM, BCL2L2, BCOR, BFAR, BIRC5, BLOC1S5, BPNT2, C10orf90, C2CD5, CA13, CA2, CA7, CAMK2B, CAPRIN1, CASKIN2, CBR4, CCDC120, CCDC3, CCDC51, CCDC85C, CCN1, CD302, CD38, CDC6, CDK20, CDKN2D, CENPM, CEP112, CFAP45, CH25H, CHAF1A, CHCHD10, CHD1, CHMP1A, CHMP3, CHMP4C, CIAO1, CIAPIN1, CLEC1B, CLIC3, COL4A1, COL6A3, COX19, COX8A, COXFA4L2, CPE, CPEB3, CREB1, CREB3L2, CREBL2, CTBP2, CTSZ, CWC27, CYP39A1, CYTH4, DAP, DAPK3, DCP1A, DCPS, DCUN1D5, DDX31, DECR2, DFFA, DIP2B, DMP1, DNAJA3, DNAJC27, DNM1, DOCK10, DOLPP1, DPH3, DPH5, DSG3, DSN1, DUS1L, DUSP3, DYSF, E2F6, EBAG9, EDNRB, EEF1E1, EID2, EIF2AK3, EIF5A, EIPR1, ELAVL1, EML4, ENO1, ENTR1, EPAS1, EPHB1, ERG, ERP29, ESX1, EVA1B, EXOSC10, EXTL1, EZH1, FABP4, FAM117B, FAM167A, FAM199X, FBF1, FBXO47, FBXO8, FEZ1, FGF13, FHAD1, FKBP5, FMOD, FMR1, FRMD4A, FRMD6, FRY, FSTL5, FZD7, GAS2, GATD3, GBA2, GDI1, GGA3, GHRHR, GIN1, GIT2, GJB2, GLUL, GNA12, GNB1, GNG7, GNPTAB, GOSR2, GPATCH2, GPC1, GPR17, GRHL1, GRIA2, GRK7, H1-4, H2BC21, HABP2, HAS2, HMGN2, HNRNPD, HOXA3, HPS4, HSD17B12, IDH2, IFFO1, IL10, IL37, INPP5D, IPO11, ITPR3, IVD, JAG1, JAGN1, JARID2, JMJD6, JPH1, JPH3, KATNIP, KCNK17, KCTD20, KDELR3, KHNYN, KLHL18, KRT85, KRTAP10-8, LARS2, LFNG, LGI4, LGMN, LHFPL2, LHX9, LRP12, LRRC24, LRRC3, LRRTM2, LSS, MAFG, MAGI3, MANBA, MAP4, MBLAC1, MCC, MCPH1, MEIS2, METAP1, MFSD1, MGRN1, MGST2, MIER2, MIPOL1, MLLT11, MMP16, MMP20, MPZ, MRAP, MRPL51, MRRF, MTARC2, MTG2, MTMR1, MTMR6, MYO5A, MYOM1, NAA15, NAA35, NADSYN1, NAPB, NAPG, NAT9, NDE1, NDRG1, NDRG3, NELL2, NET1, NFIB, NKAIN1, NOP10, NPHP4, NPY1R, NRN1, NSUN2, NTAQ1, NUDT16L1, NUDT4, NUP50, OCRL, PARG, PARP11, PATL1, PATZ1, PCED1A, PDGFA, PDGFRA, PDRG1, PERP, PFKFB3, PGBD5, PHACTR3, PHACTR4, PHC1, PHF20L1, PIAS2, PIK3R2, PIP4K2A, PITPNB, PLA2G12A, PLAU, PLEKHA1, PLK2, PLPP7, PLS3, PLVAP, PNMA1, POC1B, POFUT2, POFUT3, POLR3A, POLR3F, POU2AF1, PPARGC1A, PPFIBP2, PPP1R10, PPP2R2A, PPP2R3A, PPP2R5C, PSAP, PSAPL1, PSD, PSMD4, PSME4, PTCD3, PTDSS1, PTGER2, PTPRG, RAB11FIP2, RAB22A, RAB32, RAB3A, RAB4A, RAB6B, RAB7B, RABGAP1, RANBP3, RARA, RASA3, RASAL3, RASD2, RB1CC1, RBM14, RBM43, RBM45, RBX1, RCAN1, RCAN3, RCHY1, RGS8, RHOJ, RHOU, RIMS2, RND3, RNF114, RNF145, RNF185, RNF207, RNF216, RNF8, RPH3AL, RPRD1B, SARM1, SCD, SCNN1G, SCO1, SEC16A, SEC61A2, SELENON, SEMA4F, SERTAD4, SEZ6, SGPL1, SH3GL2, SIK2, SIRT3, SLAMF1, SLBP, SLC12A4, SLC12A5, SLC13A4, SLC22A5, SLC25A40, SLC2A3, SLC30A7, SLC31A1, SLC48A1, SLC52A3, SLC6A12, SLC7A6, SLCO2B1, SMAD1, SNAPC5, SNX18, SP140L, SPEN, SPG21, SPRYD7, SPSB4, SPTLC1, SRSF6, SSR1, STAG2, STARD5, STARD7, STK3, STX18, STXBP1, SUMO1, SUPT6H, SURF2, SV2B, TACC3, TBC1D14, TBC1D20, TCAF2, TCF23, TCN2, TENT4A, TGFBR2, TGFBRAP1, TGM5, THEM6, THTPA, TIPE1, TKTL1, TM2D2, TMC4, TMEM130, TMEM131, TMEM131L, TMEM158, TMEM181, TMEM182, TMEM184C, TMEM215, TMEM250, TMEM41A, TMEM81, TMPO, TNFRSF4, TNFRSF9, TOLLIP, TOMM20, TOR1AIP2, TP53RK, TRAIP, TRAPPC11, TRIM32, TRUB2, TTC3, TTLL11, TUBGCP3, TUFT1, TULP3, TXNRD3, UBE2W, UBOX5, UBXN8, UNK, USP22, UTP23, UTP6, VAMP3, VOPP1, VPS26B, VPS26C, VPS9D1, WDR4, WRNIP1, YIPF3, YIPF5, YPEL3, YTHDC2, YTHDF1, ZBTB44, ZBTB8A, ZDHHC14, ZFAND2B, ZFP36L1, ZNF266, ZNF292, ZNF304, ZNF541, ZNF547, ZNF740, ZNF76, ZNF784, ZNHIT3, ZSCAN21, ZYX

Column: pone.0249406.s001.xlsx-2450c-Unnamed_2
Genes (1586): ABAT, ABCA9, ABCC3, ABCC9, ABCF2, ABHD6, ABI1, ABITRAM, ACER3, ACKR3, ACLY, ACRV1, ACTN1, ACVR1, ACVR2A, ACVRL1, ACYP2, ADAT2, ADCY7, ADCYAP1, ADD2, ADD3, ADGRB3, ADGRL2, AFTPH, AGGF1, AGO2, AGPAT5, AK3, AK5, AKAP10, AKAP6, AKAP8, AKIRIN1, AKIRIN2, ALDH1A1, ALDH5A1, ALDH7A1, ALDOA, ALG10, ALG6, ALKBH1, ALKBH8, AMFR, AMMECR1L, AMN1, ANGPTL5, ANK3, ANKIB1, ANKMY2, ANKRD17, ANKRD26, ANKRD27, ANKRD35, ANKRD49, ANKRD6, ANKS4B, ANO4, ANP32A, ANTXR2, ANXA2, AOAH, AP1B1, AP1S3, AP3B1, AP3D1, AP3M2, AP4B1, AP5M1, APBB1IP, APEX2, APH1A, APIP, APOBEC3A, APOLD1, AQP1, AQP4, AQP5, ARFGEF1, ARG1, ARG2, ARHGAP10, ARHGAP12, ARHGAP36, ARHGEF26, ARL5A, ARL5B, ARL6IP6, ARLN, ARMC1, ARMC7, ARPC5L, ARPP19, ARRDC3, ARV1, ARVCF, ASAH1, ASB15, ASB5, ASPA, ATAD1, ATG12, ATG14, ATG2B, ATOSA, ATP1A2, ATP1B4, ATP2A2, ATP6AP2, ATP6V0A2, ATP6V0E2, ATP8B3, ATXN7L3B, B3GALT2, B3GNT2, B4GALT4, BACH2, BAG2, BBOF1, BCAS1, BCAT1, BCL10, BCL2L2, BCOR, BET1L, BGN, BHLHE40, BICC1, BLCAP, BLOC1S5, BOLL, BORCS5, BORCS7, BPNT1, BRIX1, BSDC1, BTNL2, BUB1, BUB3, C2CD5, C5AR2, C7, CA1, CA13, CA8, CAB39, CACYBP, CALB1, CALCOCO1, CALCOCO2, CALCRL, CALHM4, CALR, CAMK2A, CAMSAP1, CANX, CAPN2, CAPN5, CAPN6, CAPRIN1, CAPZA1, CARTPT, CASQ2, CASR, CAST, CAT, CATSPERT, CAVIN4, CBR4, CCDC112, CCDC117, CCDC120, CCDC171, CCDC180, CCDC85A, CCDC91, CCDC92, CCDC97, CCK, CCL1, CCL22, CCN2, CCNA1, CCNB2, CCNC, CCND3, CCNG1, CCNG2, CCNI, CCNT2, CCSER2, CCT3, CCZ1, CD164, CD302, CD38, CD3D, CD46, CD47, CD82, CD93, CDC27, CDC42BPG, CDC42SE1, CDC42SE2, CDC50A, CDC7, CDH11, CDH2, CDHR2, CDK18, CDKN1B, CDNF, CELF4, CENPV, CEP104, CEP192, CEP20, CEP85L, CEPT1, CERT1, CES4A, CETN2, CFAP58, CFL2, CHCHD6, CHIC2, CHMP2B, CHMP3, CHMP4C, CHODL, CHRNA1, CHST15, CHST2, CHST7, CHUK, CHURC1, CIAO1, CIAPIN1, CILP2, CINP, CIPC, CIRBP, CISD1, CKS1B, CKS2, CLDN1, CLDN11, CLDN16, CLDN8, CLEC14A, CLEC1A, CLHC1, CLIC2, CLPX, CLUL1, CMBL, CMC1, CNDP2, CNEP1R1, CNGA3, CNGB1, CNOT2, COBL, COG6, COL7A1, COL8A1, COLEC12, COPS2, COX6B2, COX8A, CPEB2, CPEB3, CPEB4, CPNE8, CPO, CPQ, CPTP, CREB1, CREBL2, CREBZF, CREG1, CRIPTO, CRISP2, CRK, CRLF3, CROT, CRP, CRTAM, CRTC2, CRYBG2, CSDE1, CSE1L, CSNK1G3, CSRNP3, CSTF1, CSTF2, CTSL, CTSZ, CTTNBP2NL, CUL2, CXCL12, CXCL2, CXCL3, CXCR6, CYB561, CYB561A3, CYB5R1, CYBB, CYFIP2, CYP19A1, CYP2C19, CYP2U1, CYP4F2, CYP51A1, CYTIP, DAB2, DAP, DAPP1, DARS2, DAZL, DBF4, DBT, DCAF12, DCK, DCLK1, DCN, DCP1A, DCPS, DCXR, DDAH1, DDB2, DDO, DDX47, DDX52, DDX59, DECR1, DENND2C, DHCR24, DHCR7, DHTKD1, DHX15, DHX38, DIP2B, DIRAS2, DKK3, DLG5, DMAC2L, DMRTC2, DNAAF10, DNAJC10, DNAJC25, DNAJC27, DNAJC5G, DNMT1, DOCK9, DOK4, DOLK, DPAGT1, DPH3, DPH5, DPM2, DPYD, DPYSL2, DPYSL5, DQX1, DR1, DRAM2, DSG1, DSN1, DSTYK, DTNA, DUOXA1, DUS2, DUS4L, DUSP1, DUSP18, DUSP22, DYNLT3, E2F4, E2F6, EBAG9, EBI3, ECE1, ECE2, ECSIT, ECT2, EDEM1, EDNRB, EEF1E1, EFCAB3, EFHD2, EFNB1, EFS, EGLN3, EGR1, EHD2, EIF1AD, EIF2AK1, EIF2B4, EIF2S2, EIF4EBP2, ELAVL4, ELMOD2, EMCN, EMILIN2, ENC1, ENDOD1, ENPP2, ENPP4, EPHA4, EPHX4, ERCC6L2, ERLIN1, ESRP1, ETNPPL, EVI2A, EXO5, EXOC5, EXOC6, EXOSC1, EXOSC10, EYA2, EZH1, F2RL3, F3, F8, F9, FAABTP, FAAH, FADS3, FAF2, FAM107B, FAM110A, FAM117B, FAM124B, FAM135B, FAM13C, FAM162B, FAM168B, FANCA, FAR1, FARP1, FASLG, FBLIM1, FBLN1, FBN1, FBRS, FBXL12, FBXL14, FBXL3, FBXO25, FBXO30, FBXO36, FBXO47, FBXO7, FBXO8, FBXO9, FCHO2, FCHSD1, FERMT1, FGB, FGF2, FGF20, FGFR2, FHIP2A, FIBIN, FIRRM, FKBP5, FKRP, FKTN, FLVCR1, FMR1, FN3KRP, FNBP1, FNBP1L, FOS, FOSL2, FOXA3, FOXJ2, FRMD4B, FST, FSTL1, FTO, FUBP3, FUCA1, FYB1, G3BP2, GAB1, GAB3, GABARAPL1, GABRB3, GABRP, GADD45A, GADD45B, GAN, GARNL3, GCA, GCDH, GDAP1, GDAP1L1, GDPD1, GDPD2, GDPD5, GEMIN7, GET1, GFAP, GFRA1, GGA2, GIGYF2, GIMAP5, GINS3, GJA1, GJB2, GJB6, GLCE, GLOD4, GLS, GLYR1, GMCL1, GMFB, GNA15, GNB1, GNB5, GNG7, GNPDA1, GNRHR, GNS, GOLGA1, GOLGA4, GOLM2, GOSR2, GPATCH1, GPATCH2, GPD1, GPD2, GPM6B, GPNMB, GPR68, GPR75, GPR85, GPX8, GRAP, GRB14, GRIA2, GRIP1, GRPEL2, GRSF1, GSDMC, GSKIP, GSTM4, GTF2IRD2, GUCA1B, GUCY1A1, GUCY2D, GUCY2F, GYPA, GYPB, GYPC, GZMA, H1-3, H2AC25, H3-5, HACD3, HACD4, HACE1, HAO1, HARBI1, HASPIN, HAUS1, HAUS6, HCFC2, HCK, HDDC3, HEATR5A, HECA, HECW1, HELB, HEMK1, HEPH, HERC6, HERPUD2, HES1, HES2, HEY2, HLCS, HMG20A, HMGB1, HMGCL, HMGCR, HMGCS1, HMGN4, HMMR, HNRNPLL, HNRNPM, HNRNPUL1, HOXB4, HP1BP3, HPCAL4, HPRT1, HPS4, HR, HS3ST5, HSD17B13, HSD17B7, HSDL1, HSF2BP, HSPA12B, HSPA4, HSPH1, IBA57, IDH3B, IDO1, IER2, IFI44L, IFIH1, IFIT5, IFNAR2, IGF1, IGF2, IGFBP2, IL12RB1, IL27RA, IL2RA, IL36RN, IMP4, INHA, INKA2, INPP5B, INPP5K, INSIG1, INTS1, INTS4, INTS6, INTS7, IPO11, IQGAP1, IRAG1, IRAK4, IST1, ITGA4, ITGA8, ITGB1, ITK, ITPR1, IVD, JAK1, JAK3, JAM3, JARID2, JCHAIN, JOSD1, JPH1, KAT7, KBTBD2, KCNA4, KCNE4, KCNJ2, KCNK1, KCNK2, KCNMB4, KCTD10, KCTD20, KCTD5, KCTD7, KCTD9, KERA, KHDC4, KHDRBS1, KHDRBS3, KIAA1143, KIF18A, KIF3C, KIFBP, KLF11, KLF5, KLHDC1, KLHL13, KLHL29, KLHL31, KMT5A, KNG1, KPNA1, KRCC1, KRI1, KRT222, KRT82, KRTAP13-1, L2HGDH, LAMP5, LANCL1, LAT, LATS2, LCORL, LCP1, LDHD, LEPROT, LGALS8, LGSN, LHFPL2, LHFPL4, LIG4, LIMA1, LIN52, LIN7C, LIX1, LLPH, LMBR1, LMBRD1, LMO2, LNP1, LONP2, LONRF3, LOXL3, LPAR1, LPAR2, LPAR3, LPL, LPXN, LRATD1, LRATD2, LRP12, LRRC10, LRRC45, LRRC58, LRRC8D, LRRN4CL, LRRTM2, LSM5, LYPD1, LYPLA1, LYPLAL1, LYSMD2, MACROH2A1, MAD2L1, MADD, MAEL, MAGEF1, MAGI3, MAK16, MALL, MAMSTR, MAOA, MAP1LC3B, MAP2K4, MAP3K13, MAP3K14, MAP3K15, MAP3K6, MAP4, MAPK10, MAPK14, MAPK8, MARCHF6, MARCHF8, MARK1, MARVELD1, MAT2A, MAT2B, MBD5, MBLAC2, MBOAT1, MBP, MCHR1, MCM8, MDFIC, MED17, MED28, MEF2A, MEGF10, MEIG1, MEIS3, MESD, MEST, METAP1, METTL14, METTL15, MFAP3, MFRP, MFSD1, MGARP, MGST2, MIA3, MID1, MID1IP1, MIER1, MINAR1, MINDY2, MINDY3, MMD, MMP1, MMP15, MMP2, MMS19, MOB3B, MOGAT2, MPDU1, MPDZ, MPZ, MPZL1, MPZL3, MRAS, MRE11, MRPL51, MRPS10, MRPS21, MRPS27, MRRF, MRS2, MRTFB, MSL1, MSR1, MT4, MTCH2, MTDH, MTFR1L, MTMR11, MTMR2, MTMR3, MTMR4, MTMR6, MTSS1, MTTP, MXD1, MXI1, MYLIP, MYNN, MYO10, MYO18A, MYO1B, MZT1, NAA25, NAA60, NAB2, NACC1, NAIF1, NAP1L5, NAPG, NAT14, NCAPG2, NCDN, NCEH1, NCF2, NCKAP1L, NCKIPSD, NCOA4, NDEL1, NDFIP2, NDRG1, NDRG3, NDST1, NDUFB9, NDUFC2, NDUFS1, NECAP2, NEDD9, NEK4, NEK6, NELL2, NEU3, NEURL2, NFATC1, NFE2L3, NFKBID, NFYA, NGFR, NHERF2, NID2, NIPAL2, NIPSNAP2, NKG7, NKX2-1, NLK, NMBR, NME7, NME9, NMT2, NOD2, NOL12, NOL4, NOP58, NR4A1, NRBP2, NRIP3, NRN1, NRSN1, NSRP1, NSUN6, NT5C3A, NTF3, NUAK2, NUBP1, NUDT11, NUDT16L1, NUDT4, NUDT7, NUDT9, NUMBL, NUP43, NUS1, NXPH2, NXT2, OCLN, OCRL, OGN, OGT, OR12D2, OSBPL7, OSTC, OTC, OTUB2, OXCT1, OXR1, P2RX2, P2RY2, PACC1, PAFAH1B2, PALM2AKAP2, PANX2, PARD6G, PARG, PARK7, PARP12, PATZ1, PAX5, PAXBP1, PBX3, PCGF5, PCIF1, PCM1, PCMTD1, PCMTD2, PCNA, PCTP, PDCD10, PDCL, PDE4B, PDE4DIP, PDGFA, PDGFRA, PDHA1, PDK2, PDLIM5, PDXDC1, PDZD11, PDZD9, PEPD, PEX10, PEX11A, PEX26, PEX7, PGAP4, PGK1, PGM2, PGM5, PGPEP1, PHACTR4, PHAX, PHF10, PHF12, PHYHD1, PI15, PI4K2B, PIAS3, PID1, PIGH, PIGM, PIGP, PILRA, PITPNA, PITX2, PKIA, PKIB, PKP2, PKP4, PLA2G12A, PLA2G2F, PLA2G4F, PLA2R1, PLAC9, PLCB3, PLCG2, PLEKHA3, PLEKHB2, PLEKHF2, PLG, PLIN1, PLK3, PLK4, PLPP6, PLPP7, PLS3, PLSCR4, PLVAP, PMP22, PNMA2, PNPLA7, PODN, POFUT3, POLD3, POLR2K, POLR3A, POLR3GL, PON2, POSTN, POU2AF1, PPA2, PPARGC1A, PPIE, PPIL4, PPIP5K2, PPM1A, PPM1M, PPME1, PPP1R16B, PPP2R5D, PPP3CA, PRDM1, PRELP, PRKAA1, PRKACB, PRKAR2B, PRKCB, PRM1, PRMT2, PRNP, PROS1, PRPF18, PRPF3, PRPF8, PRPS1, PRSS23, PRUNE1, PRUNE2, PSAT1, PSENEN, PSMA2, PSMC6, PSMD10, PSMD11, PSMD8, PSME3IP1, PTGER2, PTGES3, PTGS2, PTPMT1, PTPN11, PTPRE, PTPRG, PTPRK, PTPRZ1, PUM1, PUS7, PYGO2, QRICH1, RAB19, RAB29, RAB2A, RAB2B, RAB33B, RAB36, RAB3GAP1, RAB3GAP2, RAB6A, RAB6B, RAB8B, RABEP1, RABGAP1, RABGAP1L, RABGEF1, RAD1, RAD21, RAD51, RAD51AP1, RAD52, RAD9A, RALB, RALGAPA1, RALGAPB, RANBP2, RAP2A, RAP2C, RAPGEF4, RASA3, RASD2, RASEF, RASGEF1B, RASGRP1, RASSF7, RBM12, RBM27, RBM45, RBM46, RBM7, RBMX, RBP1, RCAN3, RDH12, RDX, REEP1, RELCH, RETSAT, RFWD3, RFX2, RFX4, RFX7, RGN, RGS7BP, RHOB, RHOD, RHOF, RHOH, RHOU, RHPN2, RICTOR, RILPL1, RIMS2, RIOK3, RIT1, RNASEH2B, RND1, RNF111, RNF144B, RNF145, RNF168, RNF19A, RNF214, RNF220, RNF34, RNF4, RNF44, RNF5, ROBO1, ROM1, ROR2, RP2, RPA2, RPL14, RPL35, RPL37A, RPRD1A, RPRD1B, RPRM, RPS19BP1, RPS6KC1, RRAGB, RRAGD, RSAD1, RSL24D1, RSPO1, RTN4, RYR3, S100B, S1PR1, S1PR5, SACM1L, SAP30L, SAR1B, SARAF, SARM1, SASH3, SASS6, SATB1, SBNO2, SBSN, SC5D, SCAMP4, SCARA5, SCARB1, SCARB2, SCEL, SCIN, SCN2A, SCN8A, SCN9A, SCO1, SCRN1, SDHAF3, SDHC, SDR16C5, SEC16B, SEC23A, SEC61A2, SEC63, SELE, SELENBP1, SELENOK, SELENON, SELENOS, SELENOT, SEMA4F, SEMA6D, SENP2, SENP6, SENP7, SEPTIN11, SEPTIN3, SERPINB2, SERPINB9, SERPINH1, SETD6, SETMAR, SEZ6, SF3B1, SFRP5, SFSWAP, SFT2D2, SFTPA1, SFXN3, SGCA, SGCE, SGK2, SGK3, SGSM1, SH3BGR, SH3BGRL, SH3BP5L, SH3GL2, SHC1, SHMT2, SIRT1, SIRT7, SKIC8, SLAMF1, SLAMF7, SLBP, SLC10A1, SLC11A2, SLC12A7, SLC13A1, SLC13A3, SLC17A9, SLC19A3, SLC1A1, SLC1A4, SLC20A2, SLC25A12, SLC25A13, SLC25A17, SLC25A24, SLC25A26, SLC25A33, SLC25A51, SLC27A1, SLC27A6, SLC28A3, SLC2A10, SLC2A2, SLC2A3, SLC2A8, SLC31A1, SLC35A2, SLC35A5, SLC35B1, SLC35E3, SLC37A3, SLC38A10, SLC38A7, SLC39A9, SLC40A1, SLC46A3, SLC48A1, SLC49A4, SLC4A7, SLC6A20, SLC6A9, SLC7A8, SLCO1A2, SLCO1B3, SMAD5, SMC6, SMO, SMUG1, SMYD1, SNAP25, SNAPC5, SNCA, SNRPF, SNW1, SNX10, SNX12, SNX16, SNX2, SNX20, SNX24, SNX4, SORL1, SOSTDC1, SOX10, SOX6, SP140L, SPAG11B, SPAST, SPATA6L, SPATA9, SPCS1, SPIC, SPIN1, SPOCK2, SPTA1, SQOR, SRD5A1, SRSF10, SRSF2, SS18, SS18L1, SSBP2, SSR1, ST3GAL6, ST7, STAC, STARD13, STARD3NL, STAT3, STIM2, STK26, STK38, STK38L, STMN2, STMN3, STMP1, STRADB, STX18, STX7, STXBP1, SUB1, SULT1E1, SUMF2, SUMO3, SUPT16H, SUPT4H1, SUSD2, SYAP1, SYNE1, SYNPR, SYNRG, SYT11, SYT4, TACR2, TACR3, TADA1, TADA3, TAF7, TAF9, TAGLN2, TARBP1, TBC1D1, TBC1D20, TBC1D4, TBCE, TBCEL, TBPL1, TBXA2R, TCAF1, TCAF2, TCFL5, TCHHL1, TCHP, TDP1, TEAD2, TECTB, TEK, TENT4A, TERF1, TEX101, TEX12, TEX14, TFAP2A, TFAP2C, TFB1M, TFCP2, TFDP2, TFE3, TGDS, TGFBRAP1, TGM2, THAP10, THAP2, THAP5, THAP6, THEMIS, THG1L, TIMCC, TIMM22, TIMM8A, TK1, TLCD1, TLCD5, TLNRD1, TLR3, TM7SF3, TM9SF3, TM9SF4, TMBIM4, TMBIM6, TMEM120B, TMEM125, TMEM138, TMEM139, TMEM14C, TMEM161A, TMEM163, TMEM167A, TMEM170A, TMEM176B, TMEM184B, TMEM185B, TMEM213, TMEM215, TMEM220, TMEM231, TMEM237, TMEM37, TMEM43, TMEM44, TMEM51, TMEM63A, TMEM87A, TMEM92, TMEM9B, TMOD2, TMTC1, TMX3, TMX4, TNF, TNFAIP8, TNFSF18, TOMM20, TOPORS, TOR1AIP2, TP53, TP53RK, TP63, TPD52, TPK1, TPM2, TRAF3IP2, TRAK1, TRANK1, TRAPPC2L, TRAPPC4, TRAPPC9, TRARG1, TRAT1, TRIB2, TRIB3, TRIM2, TRIM29, TRIM52, TRIT1, TRMT10A, TRMT10B, TRMT5, TRMT6, TSC22D2, TSHB, TSLIG1, TSPAN1, TSPAN7, TSPYL1, TSPYL4, TTC14, TTC19, TTC3, TTC4, TTI1, TTLL11, TTYH2, TUBAL3, TUBB4B, TUT4, TWSG1, TXNDC12, TXNDC15, TYRO3, U2AF1L4, UBA2, UBA5, UBB, UBE2L3, UBE2N, UBE2W, UBE3A, UBE4B, UBL3, UBL4B, UBXN1, UBXN2A, UCHL1, UCHL5, UCK2, UGT3A1, UGT8, UNC13B, UPP2, USP12, USP20, USP28, USP33, USP48, UTP11, UTP15, UXT, VAMP3, VAPB, VASH2, VAV3, VBP1, VCL, VIPR1, VMP1, VNN2, VPS36, VPS41, VPS4B, VPS50, VSIG10, VSIG4, VSNL1, VTA1, VWA3B, VWA8, WASF1, WDR26, WDR43, WDR59, WDR77, WIF1, WLS, WNT16, WSB1, WWTR1, XBP1, XPNPEP1, YARS2, YBX2, YES1, YIPF7, YTHDF1, YTHDF2, YTHDF3, YWHAG, ZBTB1, ZBTB43, ZBTB6, ZBTB9, ZC4H2, ZCCHC12, ZCCHC17, ZDHHC9, ZFAND1, ZFAND2A, ZFC3H1, ZFP36L1, ZFP69, ZFX, ZHX1, ZMAT4, ZNF135, ZNF148, ZNF174, ZNF177, ZNF181, ZNF184, ZNF189, ZNF19, ZNF200, ZNF215, ZNF226, ZNF268, ZNF286A, ZNF304, ZNF410, ZNF45, ZNF483, ZNF527, ZNF570, ZNF644, ZNF674, ZNF677, ZNF7, ZNF777, ZNF829, ZPBP2, ZRANB3, ZSCAN2

Column: pone.0249406.s001.xlsx-2450d-Unnamed_1
Genes (988): AARS1, ABCA10, ABCG4, ABI3, ABLIM2, ABR, ACER3, ACLY, ACSS2, ACTR1A, ADAMTS1, ADAMTS6, ADAT2, ADCY7, ADCYAP1, ADORA1, ADRA1A, ADSS2, AFG1L, AHCTF1, AHCYL2, AK4, AKIRIN1, ALDH1A2, ALDH1L2, ALDH7A1, ALDOC, ALG8, ALKBH1, AMIGO1, ANKFY1, ANKRD13C, ANKRD17, ANKRD22, ANO4, ANP32A, AP3S2, APBA2, APLF, APOLD1, APP, AQP4, AQP9, ARG1, ARHGAP18, ARHGAP26, ARHGEF7, ARMC10, ARMCX6, ARRDC3, ASAP1, ASB13, ASB6, ASH1L, ATG13, ATG3, ATG4B, ATG4C, ATL3, ATP11A, ATP13A4, ATP1A2, ATP1B4, ATP5MF, ATP6V0E2, ATRAID, B3GNT2, B3GNT3, B4GALNT3, BAG6, BBOX1, BCAR3, BCAS1, BCL2L1, BCL2L14, BCL2L2, BCO2, BET1L, BHMT, BIRC5, BLOC1S6, BMP4, BNIP2, BNIP3L, BOD1, BORCS8, BTC, C1QTNF1, CA5B, CABLES1, CACUL1, CAD, CALHM4, CAND1, CBLN2, CBX6, CCDC112, CCDC126, CCDC137, CCDC152, CCDC43, CCDC50, CCDC69, CCDC88B, CCND3, CCNT2, CCR4, CCR7, CCR9, CD1A, CD58, CD7, CD93, CD99, CDAN1, CDC25C, CDC40, CDCA8, CDH16, CDH2, CDK16, CDKN1B, CDKN2AIP, CDKN3, CDV3, CDX1, CEMIP2, CEND1, CENPI, CEP19, CERS5, CES4A, CFAP97, CGA, CHAD, CHCHD10, CHMP2B, CHORDC1, CHRNA1, CHTF8, CIAO1, CIDEB, CIDEC, CILK1, CIPC, CLDN4, CLEC12A, CLEC4A, CLIC2, CLK1, CLYBL, CMTM4, CMTM6, CNGA3, CNIH4, CNMD, CNOT7, CNPY4, COA3, COBL, COL6A6, COL9A1, COPB1, COPS8, COPZ2, COQ6, COQ9, COX16, COX6A1, CPLX3, CPNE6, CPSF2, CPT2, CREB3L3, CREBBP, CREG1, CRISP3, CRISPLD2, CRK, CRTAM, CRYL1, CSDE1, CSPG4, CSRP1, CTH, CTSS, CUL3, CX3CR1, CXCL3, CXCL6, CXXC5, CYB561D1, CYB5R3, CYP27B1, CYP4V2, DAP, DAW1, DCK, DCLK1, DCP1A, DCTD, DCTN2, DDAH1, DDIT4L, DDX6, DEDD2, DENND5A, DEPTOR, DFFA, DGKI, DHFR, DHX15, DHX29, DHX40, DIP2B, DKK3, DLX5, DNAJB6, DNAJC16, DNAJC18, DNAJC24, DNAJC6, DNMBP, DOCK2, DOK1, DPYSL2, DRAP1, DRC7, DSG1, DSG2, DUS4L, DUSP10, DUSP3, E2F6, EEF1A1, EFHD1, EFHD2, EHBP1, EHD1, EIF4EBP1, EIF4EBP2, ELAC2, ELAVL1, ELAVL4, ELF4, ELMO2, EMC8, ENC1, ENDOD1, ENO1, ENPP4, ENSA, EP400, EPB41L2, EPB41L3, EPHX3, EPM2A, ERLEC1, EXOC3L4, EXOC5, EXTL3, EYA2, F2RL2, FAABTP, FADS3, FAHD1, FAM13A, FAM151B, FAM167A, FAM168B, FAM185A, FAM234B, FAM3C, FAM50A, FAM53C, FAN1, FARP1, FATE1, FBH1, FBXL14, FBXL16, FBXL2, FBXO3, FBXO36, FBXO44, FBXO7, FECH, FGF13, FGF2, FIRRM, FKBP14, FLCN, FLNB, FLRT3, FMO5, FNDC5, FOLH1, FOXA3, FOXC2, FPGT, FRMD4A, FSTL1, FTL, FTMT, FTO, FUNDC2, FUT1, FXN, FZD1, G3BP2, GABARAPL1, GABRD, GADD45B, GALK2, GALNT17, GALNT6, GALNTL5, GAPT, GATA5, GCA, GDAP1L1, GDE1, GGA3, GGCX, GGT7, GIGYF2, GIMAP1, GJA5, GJB6, GLOD4, GLRX, GLTP, GLYR1, GMDS, GMFB, GNB1, GNB5, GNG4, GNS, GOT2, GPATCH2, GPD1L, GPN2, GPN3, GPR176, GPR68, GPRC5A, GRAMD1B, GRB14, GRIA2, GSTK1, GSTM1, GTF2A2, H2BC3, H3-3A, H3-5, HAO1, HBP1, HCLS1, HDAC7, HEATR1, HES1, HEY2, HIF3A, HMBOX1, HMG20A, HMGXB4, HNRNPDL, HNRNPH2, HOXB4, HS3ST5, HSD17B7, HSPA9, HSPB1, HSPB6, HYKK, HYLS1, IDH3B, IER3IP1, IFITM5, IFRD1, IFT140, IFT22, IGF2, IGF2BP2, IGFBP4, IGSF9, IL12RB2, IL17F, IL1A, IL1RAP, IL20RB, IL21R, IL33, ILDR2, IMMP1L, INA, INPP5B, INPP5K, IP6K1, IREB2, ISL2, ITCH, ITGA3, ITGA4, JAG1, JAK1, JMJD1C, JPH4, JPT1, KANK4, KCNB1, KCNE4, KCNIP2, KCNJ10, KCNJ2, KCNMB4, KCTD15, KCTD9, KDELR3, KDM5C, KHDC4, KIF18A, KIF3B, KLF1, KLF10, KLF6, KLHDC8B, KLHL27, KRT33A, KRT71, KRT75, KRT85, KRT86, LAMP2, LAMP3, LAMTOR2, LAPTM5, LBP, LEP, LHCGR, LHFPL2, LHX3, LIN52, LIN7C, LIPA, LNP1, LPAR2, LPIN3, LRATD2, LRFN5, LRRC10, LRRTM3, LTB4R, LTBP3, LYG2, LYPD1, MAFG, MAGI3, MAGT1, MALL, MAN2C1, MANBA, MAP2K3, MAP2K4, MAP3K5, MAPK14, MAPK8, MAPKAPK3, MARCHF7, MARVELD1, MATR3, MC1R, MCHR1, MCL1, ME2, MED14, MED27, MED9, MEGF10, MEOX1, MFSD2A, MGAT1, MGST2, MIA3, MIEF1, MINK1, MIPOL1, MLPH, MLX, MOB3B, MOB3C, MON1B, MORN4, MOSPD1, MPC1, MPZL1, MRAS, MRE11, MRPL14, MRPL15, MRPL51, MRPS26, MRRF, MS4A13, MSR1, MTDH, MUC15, MYCBP2, MYL1, MYNN, MYO7A, MYOM1, MYOZ3, N4BP2L1, NAA15, NAA25, NAA60, NAB1, NAGA, NAGPA, NAPB, NCAN, NCDN, NCOR1, NDE1, NDEL1, NDOR1, NDRG3, NEDD9, NEK2, NEK3, NEK6, NET1, NETO1, NEU3, NEURL2, NFE2L1, NFKBIZ, NGFR, NGLY1, NHLRC2, NIFK, NINJ1, NKAPL, NLGN3, NLRP12, NLRP3, NOD2, NOL11, NPEPL1, NR2F1, NRSN2, NSMCE3, NSRP1, NSUN6, NTAQ1, NTS, NUDT7, NUMA1, NUP58, NUSAP1, NWD1, ODAD4, ODC1, OPALIN, OS9, OSR1, OTUD5, OVOL1, OXLD1, OXTR, P2RX2, P2RY2, P3H3, PAAF1, PACRGL, PACSIN2, PADI1, PAFAH2, PAK1, PAK6, PAOX, PARN, PC, PCP4L1, PCSK7, PCYT2, PDE10A, PDE8B, PDGFRA, PDLIM3, PDZD11, PDZD7, PEX11B, PEX13, PGAP4, PGM2, PHACTR4, PHF11, PHF2, PHF21A, PHKB, PI4K2A, PI4K2B, PIGR, PIK3IP1, PILRA, PIMREG, PIPOX, PITPNB, PKD2, PKDCC, PKIA, PLA2G2F, PLAAT1, PLK2, PLN, PLPP6, PLPP7, PLSCR3, PMM1, PMP22, PNMA2, PNMA8A, PNP, PNPLA1, PNPO, PNRC2, POC1B, POFUT1, POFUT3, POLR1D, POLR3E, POMT2, POU2AF1, PPARGC1A, PPCDC, PPHLN1, PPIE, PPIL1, PPIL2, PPIL4, PPP1R35, PRDM1, PRELP, PRIM2, PRKCB, PRKCH, PRKCQ, PRM2, PRND, PRNP, PRP4K, PRR3, PRUNE2, PRXL2A, PSPH, PTAFR, PTBP3, PTMA, PTN, PTPN12, PTPRF, PTPRJ, PXMP4, PYGO2, QKI, QRICH1, RAB19, RAB27B, RAB28, RAB29, RAB40B, RAB40C, RAB4A, RAB6A, RAB7B, RAB8B, RABGAP1, RAD21, RAD23B, RALA, RALB, RANBP10, RANBP2, RANGAP1, RAP2A, RAP2B, RAP2C, RAPGEF4, RARG, RASEF, RBFOX3, RBM11, RBM22, RBM43, RBM8A, RC3H2, RCAN3, RCSD1, RDH13, REEP2, REEP5, RELL2, RERGL, RGS10, RGS5, RGS8, RHOF, RHOQ, RHPN2, RIC3, RICTOR, RILPL1, RIMS2, RIOK3, RNF144B, RNF168, RNF170, RNF220, RNFT1, ROBO2, RORB, RPL12, RPL15, RPL21, RPL22L1, RSAD1, RTKN, RUBCNL, RWDD2B, RYR1, S100A16, S100A3, S100B, S1PR3, SAMD12, SAMD8, SAP130, SARM1, SASH3, SCAMP5, SCARA5, SCML4, SCO1, SCRG1, SEC61A2, SEC63, SECTM1, SELENON, SELENOT, SEMA5B, SENP5, SENP6, SERPINB9, SERPINE1, SERTAD4, SESN1, SETX, SFN, SFRP1, SFRP5, SFSWAP, SFT2D1, SGCA, SGK2, SH3BP4, SH3GL1, SH3GL2, SHC1, SHISA5, SHMT1, SIRPD, SIRT1, SIRT4, SIX1, SLA2, SLAMF1, SLC11A2, SLC13A5, SLC16A2, SLC1A3, SLC1A4, SLC25A20, SLC25A25, SLC25A26, SLC25A34, SLC25A44, SLC27A4, SLC29A2, SLC30A4, SLC31A1, SLC35E3, SLC35F5, SLC37A3, SLC38A10, SLC38A2, SLC39A13, SLC39A7, SLC39A8, SLC40A1, SLC46A1, SLC4A7, SLC6A15, SLC6A9, SLC7A6, SLC7A8, SLCO1B3, SLCO2B1, SMAD1, SMARCAD1, SMARCE1, SMIM1, SNX17, SNX19, SNX24, SOCS2, SORBS2, SORL1, SP1, SPIN1, SPSB3, SPTLC1, SPZ1, SQSTM1, SRD5A1, SRPRB, SRSF2, ST6GAL2, STAB2, STARD13, STARD7, STK38, STK38L, STX1B, SUGP1, SULT1C4, SUMF2, SUPT4H1, SV2A, SYCP3, SYNE1, SYNE2, SYT13, TAF4B, TAL1, TALDO1, TAX1BP3, TBC1D1, TBC1D14, TBC1D4, TBXA2R, TCAF1, TCAP, TCF12, TCF7, TCN2, TECTB, TENT5D, TERF2IP, TFDP2, TGFBRAP1, TGM2, THAP3, THAP5, THSD4, TICAM2, TIMCC, TIMM22, TIMM50, TLNRD1, TM4SF1, TMED10, TMED5, TMEM106A, TMEM109, TMEM11, TMEM139, TMEM184A, TMEM204, TMEM213, TMEM216, TMEM260, TMEM42, TMEM59L, TMEM63A, TMEM81, TMOD2, TNC, TNFSF8, TNS1, TNXB, TOLLIP, TOMM6, TOP2A, TOP3A, TOX, TRARG1, TRAT1, TRIB1, TRIM3, TRIM32, TRIM6, TRMT13, TRPS1, TSEN54, TSKU, TSPAN2, TTC14, TTC19, TTLL11, TTYH2, TUBAL3, TXNL1, TXNL4B, TYK2, UBA6, UBE2N, UBE2V2, UBE3A, UBE3C, UBXN7, UGT2A3, UGT3A1, UHRF2, ULK3, UNC13B, UPP2, UQCC2, USP12, USP30, USP46, USP53, USP8, VAPA, VASH2, VASN, VMA12, VMA22, VPS26A, VPS26C, VPS36, VPS9D1, VSTM2A, VTA1, WDHD1, WDR3, WDR4, WDR48, WIPF1, WIPI2, WNT16, XBP1, YBX3, YEATS4, YES1, YME1L1, YTHDF1, YWHAZ, ZBTB9, ZC2HC1B, ZC3H10, ZFAND1, ZFAND6, ZFP64, ZFX, ZFYVE21, ZHX1, ZMAT2, ZMYM3, ZNF189, ZNF226, ZNF263, ZNF3, ZNF317, ZNF32, ZNF34, ZNF346, ZNF48, ZNF483, ZNF502, ZNF526, ZNF583, ZNF674, ZNF829, ZSCAN31, ZSWIM7

Column: pone.0249406.s001.xlsx-2450d-Unnamed_2
Genes (385): ABCB8, ABCD3, ABHD6, ABLIM3, ACADS, ACOX2, ACSL1, ADGRD1, ADGRL1, ADGRL3, ADORA1, AEBP2, AFAP1L2, ALPK2, AMIGO1, ANGPTL2, ANKFY1, ANKH, ANKRD40, ANOS1, ANXA7, ARHGAP27, ARHGEF3, ARIH2, ARL4D, ARPC5L, ARRDC2, ATG13, ATG4D, ATG9A, ATOSB, ATP6V0E2, AXIN2, B3GNT3, BACE2, BCAS1, BCL2L13, BCL2L2, BLOC1S6, BSG, BUD13, C1GALT1C1, C3AR1, CAMSAP1, CASKIN2, CASTOR1, CCDC117, CCDC127, CCDC43, CCDC85C, CCDC90B, CCDC9B, CCL22, CCR7, CD8B, CD99, CDC42BPG, CDCA7, CDCA7L, CDKN1C, CDON, CFAP61, CFAP97, CFTR, CHCHD4, CHMP4B, CHST1, CHST13, CIITA, CILP2, CLDN4, CMTM6, CNEP1R1, CNGA3, CNNM2, CNOT8, COL11A1, COMMD9, COQ4, CPNE1, CPSF4, CRP, CSGALNACT1, CTSB, CXCR4, CYB5B, DAB2, DAGLB, DAPP1, DBNL, DCTD, DDB2, DDX19A, DDX19B, DEF6, DENND3, DES, DFFA, DGKE, DHCR24, DLX3, DNAJB1, DNAJC11, DNMBP, DOC2A, DOCK8, DOCK9, DOK6, DSTYK, DUSP3, ECT2, EDEM1, EFNA2, EFNA3, EIF2AK1, EMC10, EMILIN1, ENC1, ENDOD1, ENO2, EPHA2, EPHB3, ERP27, ERRFI1, ESYT1, FAM181B, FAM228B, FAP, FBF1, FBXO44, FEN1, FITM2, FKRP, FLNB, FLVCR2, FMOD, FMR1, FNTB, FOSB, FZD1, GABRB3, GCDH, GDPD5, GEM, GID8, GIGYF2, GIT2, GLB1L, GNB1, GNG10, GPX7, GRK1, HMGCL, HMMR, HOXA9, HPCAL4, HPS4, HSD17B7, HTR2A, HYKK, IBA57, IFRD2, IGF2, INTS11, IPO9, ITGA6, ITGB2, KANK4, KCNC1, KCNJ10, KCTD17, KCTD18, KCTD5, KDM5A, KIAA1143, KIF3C, KLC1, KLHL12, KLHL18, KRT75, LAMB3, LANCL2, LAT2, LHFPL2, LIN52, LITAF, LY86, LZTR1, MACROH2A1, MAGEB16, MAP2K4, MAPK7, MARK1, MAT1A, MCAM, MEGF10, MEIS2, MESD, MFAP2, MICALL1, MMP11, MON1B, MPP2, MRAS, MRO, MSC, MTMR10, MTMR6, MTMR9, MYO9B, NACC1, NAP1L4, NAPG, NAT9, NEU1, NFE2L1, NFE2L2, NISCH, NKIRAS1, NME4, NOXA1, NPHP4, NPLOC4, NR2C2, NSD3, NTRK2, NXN, PABPC1, PAM, PAQR3, PARP16, PATZ1, PCK1, PDCD1, PDE4B, PEA15, PEX5, PEX7, PFKFB3, PGRMC1, PHYHIP, PITPNA, PITX2, PLA2G15, PLA2G2F, PLAU, PLEKHO2, PLPP7, PMM2, POLI, POLR2K, POLR3A, PPCS, PPIE, PPP1CC, PPP1R16B, PRAF2, PRELID1, PRKCZ, PRKDC, PRPF18, PSAPL1, PTCH1, PTGES, QDPR, QPCTL, RAC2, RANBP10, RANBP3, RASA1, RASD1, RBM19, RCAN3, RDH13, REEP6, RFC5, RNF135, RNF145, RPA1, RPP14, RPP40, RPS6KA2, RTN1, SCAND1, SCARB1, SCN4B, SELP, SEMA4A, SEMA4D, SEMA4F, SEMA6A, SF3B5, SFT2D2, SIK2, SIKE1, SIX2, SKOR2, SLC13A2, SLC15A4, SLC16A3, SLC17A5, SLC25A44, SLC25A51, SLC30A4, SLC39A14, SLC7A14, SLC7A6OS, SLC9A1, SLC9A6, SMAD5, SNAI2, SNX2, SP7, SPATA2, SPIC, SPOCK2, SPTBN2, SRF, ST3GAL3, ST6GAL2, STARD7, STIMATE, STXBP1, SUCLG1, SUMO3, SV2B, TACC2, TAP2, TBC1D14, TCF20, TCHP, TEX261, TFAP4, TGM2, THEM6, THY1, TIMM13, TMEM131, TMEM132A, TMEM158, TMEM163, TMEM231, TMEM43, TMEM79, TNIP1, TOMM22, TRADD, TRAF1, TRAPPC2L, TRIM11, TRIM44, TRUB2, TSC22D1, TSEN54, TSLIG3C, TSPAN15, TUBGCP3, UBA5, UBE2F, UBQLN3, UBR7, UNK, UPK1A, UPK3B, UQCC4, URB1, UROS, USP12, USP28, USP30, VAMP3, VAPA, VPS26B, VPS4B, VSTM2A, VWA8, WAC, WDR1, XPO7, YPEL1, ZBTB16, ZDHHC3, ZFAND1, ZNF236, ZNF335
